Gene lists read by software from the paper's tables and supplementary files (Rummagene). Names were converted to human gene symbols, whatever the organism studied; row order is not kept.

Genes (5): CXCL2 CCL20 CCL2 CXCL12 CCL5
Column: 41467_2025_61974_MOESM4_ESM.xls-Figure_8g-Unnamed_0; 41467_2025_61974_MOESM4_ESM.xls-Figure_8h-Unnamed_0

Paper: PMC12334573
